Source: Rummagene, which extracts columns of genes from supplementary tables. Genes are given as human symbols even where the study used another organism, and not in the table's order.

Genes (67): ACSS1, ACSS2, ADH1A, ADH1B, ADH1C, ADH4, ADH5, ADH6, ADH7, ADPGK, AKR1A1, ALDH1B1, ALDH2, ALDH3A1, ALDH3A2, ALDH3B1, ALDH3B2, ALDH7A1, ALDH9A1, ALDOA, ALDOB, ALDOC, BPGM, DLAT, DLD, ENO1, ENO2, ENO3, ENO4, FBP1, FBP2, G6PC1, G6PC2, G6PC3, GALM, GAPDH, GAPDHS, GCK, GPI, HK1, HK2, HK3, HKDC1, LDHA, LDHAL6A, LDHAL6B, LDHB, LDHC, MINPP1, PCK1, PCK2, PDHA1, PDHA2, PDHB, PFKL, PFKM, PFKP, PGAM1, PGAM2, PGAM4, PGK1, PGK2, PGM1, PGM2, PKLR, PKM, TPI1
Column: mmc2.xlsx-gene_alt_fre-Table_S1_Genetic_alteration_of_genes_in_glucose_metabolism_pathway

Paper: PMC11605351
